Paper: PMC12748349
Source: Rummagene, which extracts columns of genes from supplementary tables. Genes are given as human symbols even where the study used another organism, and not in the table's order.

Column: 12672_2025_4063_MOESM2_ESM.xlsx-Sheet1-Table_2_Markers_of_disease_progression_in_CTCL_revealed_by_single-cell_sequencing
Genes (6): CD7, DPP4, CCR7, CD82, CD69, CXCR4
